Paper: PMC5959879
Gene lists read by software from the paper's tables and supplementary files (Rummagene). Names were converted to human gene symbols, whatever the organism studied; row order is not kept.

Column: 41467_2018_4355_MOESM11_ESM.xlsx-S1-GeneName
Caption: the recent advances in immunogenomic profiling to uncover immune infiltrates in tumors with high fidelity2**7**  Supplementary Data 7
Genes (584): VWA5A PARVG SLC7A8 ATM IL18BP CEP68 FZR1 IL5RA RBM3 SLC26A6 CCL2 SCARB2 DNAJB1 GPX1 MYO6 TLR4 IFT38 B3GAT1 TOX CYLD MS4A1 GGT1 UBD EZR SLC30A5 DAB2 ITGAL ICOS BACH2 CAPG USP9Y NMT2 CDA TCTN2 ST8SIA1 PHRF1 ZNF528 TSHR SPON2 INKA2 CD68 ZNF205 HDC SMPD3 CMA1 CD1A SPN ITM2A NFATC4 CD1E EWSR1 KAT6A CXCR1 LCK MS4A4A SNRPD1 F13A1 S100A12 MSR1 CD19 HIGD1A CCL3L1 ABCC4 DHFR CSF1R TBC1D5 BCAT1 ME1 MEFV CENPF PMEPA1 NCR1 EPN2 MCM3AP MGAM SYNJ1 TNFSF14 CTSG NEIL3 OAS3 SIAH1 KLF12 MAF CD8A SYNGR3 TNFAIP2 GABARAP ST8SIA4 TACSTD2 CSF2 LIME1 OFD1 PPP2R5C MARCO FABP4 MAGEH1 MYO7A TBCC GZMA HNRNPH1 CXCL10 SF1 IDO1 THADA NPR1 FYB1 LTA ARHGAP8 PTGES2 AHI1 LAMP3 KCNJ15 TKTL1 PRF1 BCL2L1 MAP3K1 KLRD1 FN1 FCGR3B TGIF1 PCM1 HLA-DQA1 IFNG SYT17 ABCB4 GPC4 PF4 GZMH GSTT1 SNRPN CTSW CD84 CEACAM8 GATA2 ABT1 APBA2 APOL3 PRR5 CD86 STEAP4 GTF3C1 BLNK RAB1A CD70 RORC LRBA SLA TRMO NOS2 HRH4 ANOS1 NCALD XPO6 KIR3DL3 GNG7 HELLS BIRC5 IL2RA CDK5R1 NUCB2 FUT5 HSD11B1 CD160 SLC16A7 MAOB AQP3 SNURF CD207 TGFB1 ADGRE1 MRTFB TLE5 INPP4B SRSF7 KIR3DL2 SPCS3 ADARB1 LTK CLC CH25H POLR2J2 ZNF22 BORA CXCL13 PSAP SLC18A2 PDCD1 CAMLG ZFP36L2 PTGIS ATP6V1A TRAT1 PRSS23 SGCB HPGDS SH3TC1 DDX17 HAUS3 CCR9 TRAPPC9 CCL4 TPSAB1 FERMT3 SLC24A3 CXCR6 PTGDS SIRPA IGF1 ATP5F1B HPGD HLA-DOB PLA2G6 KMT2A TNFRSF10C IL17RA PHEX CXCL11 RRAD FDX1 QRSL1 BATF NR0B1 ALDH1B1 SCN3A KLRB1 MICAL2 CTSK MARCHF6 RAP1GAP TRAF3IP3 FOXP3 CDC7 CD38 MNDA GPSM3 DUSP5 PDXK GUCA1A CSF1 CHIT1 MMP12 TIMM8A CXCL5 TBXA2R PHF10 PRX SMAD2 SIGLEC5 CCL1 PASK GOLGA8A DOCK9 MPPED1 MICAL3 KCNK5 KCNH2 PCNX1 CD209 GZMB FCAR DGKI SLAMF9 HES1 NKG7 ZEB1 GZMM MYO15B CASP8 ZBTB16 TINAGL1 SRSF10 CD302 IL6 XCL2 TXK MS4A2 AKT3 SH2D1A PTGER2 SLC15A2 IL10 VCAM1 ZNF747 CHI3L1 ABHD2 FCGR2B GATA3 SIGLEC6 CCR2 NUP107 PTGDR2 ACACB ELAPOR1 THBS1 TTC38 CD14 MB LRP8 S100A8 MAK MADD RNF141 TBCD TMEM259 MLPH CYP4F3 HLA-DQA2 KLRK1 PMCH KIR3DL1 CARD9 CDC25C WDHD1 CHI3L2 ICA1 IL4R CLEC10A TCL1A BLK LIPA TNFRSF17 ZBTB32 CREB5 RUNX3 NFATC3 H4C12 FRYL CCL17 SCG2 CD300LF KIT CCNA1 KANK2 DUSP2 CCR7 GSTA4 VNN2 TNFRSF6B LRRN3 SRA1 GIMAP5 ITGA2B LDB3 LPCAT4 CD72 VAMP2 HBEGF LMAN2L PRKCQ THUMPD1 CD1B PPARG ADCY1 CCL5 DCSTAMP L1CAM PSPC1 BST2 DYSF APOD CD28 CXCL9 RPA1 SCG5 CHGB GNAS GADD45A ABTB1 MPO PSMD4 IL17A FFAR2 MSRB1 ATF2 ST3GAL1 CLEC4C VEGFA SPIB IL22 FLI1 COCH ATF7IP YME1L1 CD8B SEC24C KIR2DL3 LEPROTL1 MS4A6A PNOC MRC2 CD3D CHST15 HEY1 KRT23 FAM111A CDC5L RALB RORA ITGAM PDIA4 H1-2 CYSLTR2 TARP LDLRAD4 SGMS1 RAI14 ABCG2 IL12B APOBEC3A ENG APOE KLRF1 ZNF609 CBX6 CYBB RNASE2 GALC PPP1R2 ZNF764 PTGS1 CD96 TMED2 SKAP1 TIPARP EMP1 TREML1 TSC22D3 NAP1L4 SERTAD2 EMP3 FLT3LG SLC25A37 TPSB2 CXCR4 TMC6 BTG3 UBE2L3 S1PR5 PROK2 CCL3L3 FEZ1 CCL13 CD163 RHOA DNASE2B GAGE2C CD3E SIRPG SLC7A6 PTPN13 ATL2 PELO RETNLB PPM1H FPR2 CSF3R C1QC ICAM1 EGFL6 CCL22 APBB2 CPA3 STAB1 FGF18 MMP25 MME GDPD5 ADCYAP1 CREBZF STX16 PLEK STK39 GLDC TREML4 MRC1 CR2 LRRC42 SIGIRR IL3RA ATP5MG FOXP1 THBS4 IL21R ELANE TRPV6 EVI5 S100A9 PDLIM4 SMAD1 SLC39A14 CLEC5A LIMA1 CASP5 BCL11B OGT CEACAM3 PREP NUDT9 COL8A2 BTNL8 IL1R1 CD6 OSBPL10 CCL7 CDC14A PPP4R3A DPP4 TREM1 CXCR5 CD80 LRP1 REPS1 GNLY BLVRB COLEC12 TLR2 ACTR3 CTNS CD3G CCL3 TNF SLC25A12 BCL2 PCOLCE2 RRP12 ATP9A BCL11A HS3ST2 RCOR3 HAL ASF1A KBTBD11 DDX50 XCL1 LAIR2 CD1C DOK5 CALB2 PVALB C1QB MEF2C PTGIR PPFIBP2 EBI3 FCRL2 FCGR3A SEC14L1 IGFBP5 MAGED1 PHC3 TAL1 CXCR2 ANP32B DUSP4 CD274 IL12RB2 POMT1 ZNF91 KLHL21 ATG7 VASH1 CDKN2AIP MAPRE3 CTLA4 DTNB SLC7A10 SULT1C2 PRG2 CD101 FCGR2A NEFL IL26 ITGA4 FZD2 ARG1 CD2 ANK1 IDH3A KLF9 CAT ABCD1 GM2A CCR3 FOXJ1

Column: 41467_2018_4355_MOESM11_ESM.xlsx-S1-MainGeneAlias
Caption: the recent advances in immunogenomic profiling to uncover immune infiltrates in tumors with high fidelity2**7**  Supplementary Data 7
Genes (5): CD274 MRC1 RETNLB CD86 TGFB1

Column: 41467_2018_4355_MOESM14_ESM.xlsx-MBEC_LN4K1_v_TCGA-Genes_that_are_increased_in_LN4K1_and_Secretory
Caption: IPA screening of the TCGA “survival genes”, which also revealed that TNFα (P < **10**)  Supplementary Data 10
Genes (216): PHLPP1 DQX1 NAV3 INSIG1 IFITM2 RTKN2 GAS1 FBN1 FMNL3 BAIAP2 TGM1 DHRS11 OSBPL6 RAB27A GPR68 RFFL LYPLAL1 CD38 CCR2 INPP1 PGD NPTX1 XPA EVI2A FOXP1 IFITM3 RGS16 CHCHD10 WNT7B GLI3 GIPC1 PGM2 RNF13 STEAP3 CREG1 ACSL5 PGRMC1 CORO6 PPP1R13B LY75 SYNGR1 SEMA5A S100A3 BCAR3 DNAJC1 CAMK4 ADAMTSL3 ADCY3 ALDH3A1 MLKL RGL1 PDGFRA TMEM38B BIRC2 IKBKG WDR35 HAP1 FXYD5 NFKB1 PTER RTN2 SH2B3 ZBP1 ENTPD3 KCNF1 GPR25 LYPD6B PCDH7 BMP2 KCTD14 IL1R1 ERC2 CLTA SPART DGAT2 CFH IL12RB2 NINJ2 RAB12 GPR132 SLC14A1 RIPK3 CNTNAP1 COQ3 ATOH8 FGFBP1 CPLX2 MARVELD2 ELOVL3 EXOC6B DUSP5 LPAR2 ZDHHC2 SMAD3 TMEM45A DGKZ MMRN2 EXOC3L2 LSP1 ENTREP3 ATP8B2 PLEK2 TUFT1 SNAI3 ODF2L SESN3 SH2B2 TUBB3 MMP28 XDH PHYKPL PRDM1 EPHB3 ADCY7 TNF ENTREP2 SUCLG2 SIRT1 FES FAM20A RSPH1 CDH1 FOXC1 GCNT2 GZMK EPHX1 IGSF11 MAP4K1 PTAFR CHST11 DSE FKBP2 WIPF1 BHLHE22 PPME1 ATXN10 FANCG TALDO1 PTPRU ENPP3 CP PSD4 ESR1 CDK14 PLXND1 UAP1L1 B3GNT5 PFN2 TOM1L1 PSMB9 ST3GAL6 IER5L CCL2 MAPK12 NDRG4 CRABP2 STRA6 ADAM21 HELB CASP1 CLEC7A EXTL1 ELK3 SPRED1 GABRE WDFY2 BNIP3 OSGIN1 CYB5R1 PTPN1 F2RL1 KCNK1 ALDH1A3 PIGR MSRB2 DPYD ZCCHC24 PPL RARRES1 LY6G6C CDH11 ALDH3A2 VSIG10L HYAL3 THG1L ST3GAL3 IFITM1 ANK1 FKBP11 TRMT2B TPD52L1 SLC29A4 HSPA4L MCCC1 PRELID2 INPP5D TRIM39 TGFBI DDIT4L NPEPPS PAWR TTLL4 ARRDC3 ARHGEF3 GYPC NGF VSIG10 RND2 PSTPIP1 DMRT2 ITGB7 MST1R BACE2 ABCA5 CAMKK1 ABHD3

Column: 41467_2018_4355_MOESM6_ESM.xlsx-By_Median-Gene_Symbol
Caption: overall survival than Classical (Fig. 1d), most notably among stage II patients (Supplementary Fig. **2**)  Supplementary Data 2
Genes (396): TESC GPX3 LHFPL6 DEPP1 APLN TMEM125 ANGPTL2 CYBA VIM TMT1A LRRK2 LZTS1 RAC2 SEMA7A IL4I1 CTBP1 TCIRG1 COLEC12 RCAN2 PUDP CCDC8 MST1R TRIB1 UBB CCL2 TOR4A GGT1 PALM2AKAP2 CST3 CCDC69 NKX2-1 RPS6KA1 SELL CTIF RHPN1 ANTXR2 NHERF2 CLSTN3 RNASE4 VSIR PGM1 CLEC14A BHMT2 SLC11A1 ALDH7A1 ZNF521 IGF1 ELK3 RARRES2 CD248 CLIC5 CHRDL1 C16orf89 IRF7 SNED1 ST3GAL5 CSF1R LTBP2 CGNL1 SNX29 CHST15 CYB5A SLC1A7 STRA6 ACTA2 CHI3L2 CHI3L1 ACSL5 OLFML2B MS4A15 INMT TNFRSF1B ZYX TIMP3 THY1 ETS1 EHD1 C4BPA UBE2J1 CRACR2B TFPI2 SMIM3 STK10 PDK4 ABCA3 NOTCH4 C3 ORM1 SEC24C FOLR1 CITED2 PDLIM3 DLC1 ZZEF1 ADAMTSL3 VWF CISH CRTAC1 FILIP1 ITGB1 MAOB STC1 GJA5 ITIH5 STAC2 CREBL2 SORBS1 AP2A2 LGI2 FCHSD2 MED25 ORM2 DPP4 SLC12A4 RALGAPA2 FGG PLVAP HID1 FOLR2 BTN3A2 SLCO2B1 SFTPA1 FCER1G SFXN3 GASK1B RFLNB WDTC1 CSF1 SUSD2 ITGB6 TCTN2 RHOBTB2 TGM2 ACADM IL2RA COL14A1 DPYSL2 COL3A1 CALHM2 LAIR1 DRAM1 SFTPB PLEKHO2 HEG1 CLDN5 ADGRE2 GAS6 CHN1 ZNF71 LAMC3 DENND3 TNFRSF14 RGS3 CAVIN3 LOXL2 OGT AOC3 LRP1 THBS1 COL16A1 ITSN1 NAPSA FBP1 BHLHE41 C4A TAGAP PODN MFAP4 DACT1 CRELD1 C7 LIPG MXRA8 SEC63 GSTM5 SBNO2 RASGEF1A PLK3 ABCA2 SLC22A3 SERINC1 PDGFRB VCAM1 SOD3 SHROOM4 AQP9 CSF2RB TNFSF13 MYADM SPARC PKIG SFTPD MACROD2 ENPP2 RFTN1 ACVRL1 CTSO ADGRF5 PDE4A TNFRSF10D FLNC SPON1 SSC5D FCGRT TJP3 RBPMS SYNE1 PLIN2 GNB1 MICAL2 TREM2 PLXND1 CDH23 TMEM140 SLFN13 RSU1 RRAS CCN2 SERPING1 SLC34A2 INHBA SLC26A9 GAS2 F5 CD163 MGRN1 FGR MSR1 CTSD DELE1 APOB PDXDC1 MFRP RASSF5 SLC35F2 DUSP4 RAPGEF1 LATS2 RGL1 CD14 CYTH4 ABCC9 ALPK3 EPS15 ABLIM3 ATP11A FBXO2 NR4A3 ICAM1 ZNF264 CYP4B1 GABRP CCNJL NEK6 QDPR PTGDS COL18A1 ACAD8 BCL9L TBXAS1 CCDC80 C1QTNF1 NCOA7 SH3TC1 DCHS1 MYO1G FLT1 HABP2 ESAM CCDC92 GREM1 AIF1 HNMT TMEM108 RNASE6 VGLL3 RELN QPRT DTX4 CPZ CREB3L4 TMEM63A SERPINA1 UNC13D TYROBP VSIG4 ARRB1 ZNF331 C5AR1 CFB ZNF320 FNIP2 PGC SDCBP CLDN18 CHMP7 AGER PHC2 IER5L CRIP2 FZD4 PCDHGB7 PCED1B CCN1 CD74 HK3 MBNL2 NTN4 C1QC RNASE1 PLEKHF1 CCL3 NBL1 INPP4A TNF A2M KCNE4 ARHGAP29 TSPAN4 ITGBL1 CFLAR OLR1 CTSA VAV2 SMAD7 ROS1 IL6ST TENT5C FSTL3 MTHFR FCGR2A ALPL STARD13 CALM3 BTBD9 SYNPO JAK1 SPCS3 GYPC AQP1 GGT5 MRC2 FCN3 ACKR1 ENG BCL2A1 SLC2A6 PCDH1 LMO3 CRISPLD2 APOC2 CD93 SKI ACTG2 THEMIS2 ADD1 KIF13B RASIP1 FBN1 PEG3 NDNF SFTPA2 ALOX5AP ARHGAP18 AFAP1L1 CPB2 TKTL1 FGA CLDN2 TAGLN LRP2 IL16 SFTA2 RGCC VDR BCAR3 MARCO PMEPA1 IRAG1 RASGRF1 HPN PTGIS AQP4 NAV2 IFITM2 WFS1 MEF2C GADD45B F2R SLC7A7 CSF3R MRC1 ILK EMILIN1 CSRNP1 MAMDC2

Column: 41467_2018_4355_MOESM13_ESM.xls-Sheet0-Upstream_Regulator
Caption: highly significant and interconnected upstream drivers of the IM chemokines (Fig. 4b, Supplementary Data **9**)  Supplementary Data 9
Genes (810): APOE SKIL FUT8 JAK1 HOXA10 DGCR8 NPY2R ACVRL1 ALOX15 IKZF1 FOXF1 CNR2 SECISBP2 EGLN1 AP2B1 TNFRSF25 POU2F1 FPR2 ITGB7 PLCG2 MTPN TNFSF14 AIMP1 C5AR1 HDAC3 CCR1 PLAUR KIT EZH2 TLR8 TFAP2C ITGA2 SMAD4 CTF1 C1QA RAG2 INHBB KLF15 NR3C1 JAK2 TBXA2R IL7R ETV4 TWIST1 KLF2 STAT1 CCDC88B NR4A1 NFKBIA STK11 C3 NFAT5 ABCA3 CD80 HRAS IL6ST IL12A ITGB1 MAP3K1 HBEGF CD36 HMOX1 CD40LG ITGB2 HNRNPD STAT5B ALDH1A2 FOXI2 IFNAR1 NR5A2 HTT AGER SMARCA2 IL6R PTPN1 NR4A3 NOTCH4 WNT5A NR1H2 NME3 GAS6 CDO1 KLRC3 FCGR1A REN MST1R MAPK1 LIPE MSTN ZC3H12A JUNB LAT SMPD3 HAND2 BCL10 SOD1 RELA PRKAA1 HOXA9 IGF1R LTBR FES KRAS BTNL2 GFUS PDGFB MECP2 LPL FRS2 PLK2 LYN STAT5A TRAF5 FOXP3 PTS TMSB4X SPRED2 ERG CD4 NKX2-1 GH1 HDAC4 PTAFR SMAD2 JUN MAPK9 NFIB GLIS2 GPR4 CSF1R SMAD7 NR3C2 SPTLC2 EOMES TLR9 IRF4 PIK3CG EGR3 HOXD3 CCN5 GATA4 CTSH HSPG2 IFIH1 HDAC5 TPH2 PHLPP2 CYTL1 PPBP PTEN FOXA2 NOTCH1 FOXA1 RAB7B TSPO TREM1 GATA6 CREBBP FGF1 FDFT1 RACGAP1 ARID1A ZBTB20 BARX2 CFI TSC22D3 TGFB3 RARB SPR SOX3 IL37 ERN1 IL1B AKT1 BIRC3 PARP1 MMP9 HGF MALT1 MMD SMPX RCE1 MAPK13 CREM MED1 NFATC1 ALB CAT KLK5 MYCN ERBB3 XBP1 RUNX2 SGK1 CASP8 PLAU CEBPB IL1RN IL2RB WT1 SP3 DUSP1 ARID1B HMGA1 CCKBR OGA DDR1 SALL4 CEBPA LBP KDM4B FGF7 STAB1 CD86 MERTK ARNT CSK MRTFB CD2 ID3 FLT1 FCER2 ERN2 FAM3B TGM2 P2RY4 SOX2 PRKCE CDKN2A ADRB1 TEAD4 PRDX2 KLF5 ROCK1 SF1 TGFA GFI1 KLRD1 FGF19 PCSK1 RCAN1 WWTR1 FKBP4 PTGER4 S1PR2 IL1A ELK1 SDC1 TBR1 ETS1 F2R NCR3 CYBB IL2 TRAF2 EHD4 TRIM21 PGR FOXO1 KCNK2 FOSL1 MMP2 SNAI1 TFCP2 IFNB1 IL4 FZD4 MST1 WWP2 IL21 NFYA FN1 BTK PPARG BMP6 NOTCH3 P2RY2 MAPKAPK2 MIF BMP2 NME1 ADGRF5 GRK2 CLEC11A SLC13A1 MAP3K14 PRTN3 PSEN1 APC MAPK8 PRLR FOXM1 FHL2 RUNX3 PRDM1 ANGPT2 HOXA5 B3GNT2 HSPB8 TBX5 BCL3 MYOD1 MZF1 ENG IGF1 UBE2J1 KITLG RAN HEY2 STK38L IL10 IL10RB ELANE STAT6 STAT4 PON1 SMAD1 SEPHS1 GNA15 ITCH TCF7L2 MYOCD BMP10 SLC39A14 ADRB3 RNASEL NOS2 CCL3 IL15 HIF3A LIF SUV39H1 SP100 TNFSF10 TRIM72 IRF8 NFE2L2 SCGB1A1 ERBB4 RARA CYP2R1 LMCD1 IL7 CTBP1 ZEB2 FCGR2A CASP1 FOXF2 SENP6 TNFSF11 EDN1 IL26 AHR PPARD PPIF NCR2 ESR2 SNAI2 GDNF ID1 RXRA IRF6 APBB1 LDLRAP1 IL17A HPGDS C5 ARID5B FOXO3 IL15RA GRN PPARA FOXJ2 GJA1 ARID3B IL6 GSK3A GAPDH POU5F1 GABPA NFKBIB DHPS STK40 IRAK4 IL17F ENPP2 AZIN1 RORC CCL2 PKD1 SPI1 LIPG EPOR ACOX1 DHCR24 KAT2B PTPRE CLOCK HTR7 CSHL1 OLR1 EFNA5 ACKR1 RNF111 PDGFC CXCR4 MSC NKX2-3 FLI1 F2RL1 F3 ICAM1 NFKB1 BMP7 IL33 TLR2 GPX1 NAB2 PTPRC VPS33B CFD CCR5 NOS3 DUSP14 DNAJB6 INHA NSD2 PRKCD PTGES INPP5D SCARB1 MC1R BCL11B LRP6 S1PR1 PDYN PTGS2 IFNGR1 HSPD1 STK25 NCOA3 KCNE3 IL3 SYVN1 SIRT1 EGFR ADORA2A AKT2 INHBA RUNX1T1 ZFP57 ETV5 CXCL1 CETP FOXL2 GABPB1 FGF8 STK4 REL CREB1 VEGFA TLR1 HOXA4 KLF6 CX3CR1 PLAT PIK3R1 MYC BHLHE40 WWC1 NPM1 IL13 PRKD1 NT5E ABHD5 AR MRTFA NCSTN F10 CALR ILK MAP2K4 EDF1 MKNK1 ACTC1 PLAG1 GNAI2 ITGAM WNT3A BIRC2 RNF40 BCL6 BAX WNT1 SRPK3 FOS IFNA2 APOA1 P2RX7 HSD11B1 TNFSF12 SQSTM1 TGFBR1 NFATC2 HMGA2 PDE4A IPMK TERT IL1RAPL1 ZMPSTE24 MEOX2 MAPK7 CSF3R PYCARD TYROBP MAPK3 RXRG SOX4 NFKBIE SMARCB1 SRF IL5 ITGB4 B4GALNT2 E2F1 AHCY ZFP36L1 TP53 DNAH8 IL32 ADGRG1 NFATC3 KLF11 EGR1 TNFRSF18 PADI2 NOX1 PRKAA2 TIAM2 HNF1B KLF4 TAF4 THRB MAP3K7 NCF1 SPDEF IL19 CSF1 CD70 CEBPE ATM RIPK2 HNF1A STAG2 SMAD5 PPP3CA ACE2 PTPN11 GPR132 PLAGL1 SIM1 BCKDK HHEX HIF1A SPHK2 SMAD3 PPP1R3A BRD2 PSEN2 IL27 SMARCA4 IL11 PLG TNFRSF6B TNFSF9 DNMT1 DOK1 PTH1R BMP4 DICER1 IL25 AGT OSM GHR TAF1 GDF2 FUS MAPK12 CD28 IL10RA ULBP1 MNT CD38 MTOR RET AQP4 TLR7 SPP1 CCN2 STAT2 CASP10 MAP2K3 SRC SLC15A4 SEMA7A NOCT ABCB4 PRKCQ ADAM15 OSMR CD40 TNFAIP3 ANXA1 MAOB PDGFRB ETS2 SLC4A1 BPI PGC SELP GATA3 PPP1R1B TBK1 APOC2 ITGB3 HMGN1 PPP3R1 PTPRJ MAP3K8 CTNNB1 SUV39H2 GMNN IL1R1 KLRC2 SLAMF6 IRAK3 EFNA3 CASK STK3 PF4 ATG7 LPXN GNA12 F2 CD69 JAG1 MEF2C XCL1 LEP S1PR3 MSX2 CYP2J2 STAT3 PDPK1 YARS1 GLI2 LDLR PROC FGR SOAT1 RLIM HDAC6 EPHB6 CDKN3 ITGA4 PIK3CA OTUD7B AGTR1 MAP2K7 BDKRB2 PRKCA CXCL3 EBF2 ID2 NCOA1 PARK7 BSG HNRNPAB ZEB1 LRP1 PRKG1 KEAP1 ADNP ATF3 IFNLR1 TGFB1 NEUROG1 PMM2 TGFB2 CYP2E1 IFI16 TNF PLCG1 HDLBP VHL CXCL2 IKBKB LGR4 CFB GHSR RXFP1 TRPS1 AGXT TNFRSF1B MDK SNCA CSF3 PRL HNF4A VDR APOA4 PPARGC1A CD44 GATA1 ELF1 SYK CDKN1A BRCA1 RAF1 GPER1 TXN ANGPT1 GNA13 EDNRA GLI1 KLF13 PTK2 NFKBIL1 CCL7 TTF1 TGFBR2 FAS ADAM17 NQO1 CCL5 THRA IL12RB2 ERBB2 BRAF RAC1 IFNG CTSG ARNT2 YAP1 SATB1 CXCL8 MAPK14 PARP9 TLR3 NFATC4 HBB RNASE1 FGF2 INSR PGF VPS18 ESR1 RBCK1 ZFP36 SP1 CCL4 TP73 LHX1 TLR4 CPT1C EPHX2 CD14 CX3CL1 LOX CASZ1 EPAS1 NPAS1 NR1H4 GDF9 EGF APOA2 EFNA4 PKN1 IL18 ABCA4 CCL11 VCP CXCL12 RNASE2 CLCN5 FXYD5 CRH PRKACA RUNX1 XDH CHUK RIPK1 TP63 PAX3 SOX1 TNFRSF1A HMGB1 TSLP NR4A2 MAP2K1 RHO IKBKG EP300 CEBPD FASLG CSF2 SFTPA1 IHH BMX RHOA

Column: 41467_2018_4355_MOESM7_ESM.xlsx-Leukocyte_Migration_Relationshi-From_Molecule_s
Caption: complement activation emerged as potential tumor-promoting mechanisms within the microenvironment (Fig. 1e, Supplementary Data **3**)  Supplementary Data 3
Genes (89): TNFRSF1B SOD3 ITGB1 RARRES2 CHI3L1 NOTCH4 SELL LRRK2 RAPGEF1 SPARC ALOX5AP C3 GREM1 CCL2 VDR MARCO SERPING1 IL16 SFTPA1 ENPP2 ICAM1 DPP4 FCER1G TNFSF13 SERPINA1 PTGDS TGM2 FLT1 RAC2 ENG GAS6 VCAM1 GGT5 CD74 CST3 ARRB1 ILK RGS3 AGER CSF1 IL2RA TIMP3 FGR VAV2 THY1 CPB2 RASSF5 AQP9 F2R CD14 VWF CCN2 AIF1 TNFRSF14 THBS1 MSR1 ANGPTL2 CSF3R SMAD7 FCGR2A SFTPD MYADM OLR1 ETS1 IGF1 CCL3 AOC3 STC1 TYROBP LRP1 MYO1G CD93 TCIRG1 IL6ST CSF1R APOB PLXND1 C5AR1 DPYSL2 ACKR1 TNF CSF2RB TREM2 ESAM IRF7 CCN1 INHBA CFB JAK1
